Paper: PMC12894930
Source: Rummagene, which extracts columns of genes from supplementary tables. Genes are given as human symbols even where the study used another organism, and not in the table's order.

Column: 44319_2025_674_MOESM3_ESM.xlsx-A_log2_intensities-Gene_Name; 44319_2025_674_MOESM3_ESM.xlsx-B_fold-changes_and_p-values-Gene_Name
Genes (1501): AAAS, AARS1, AARS2, AASDHPPT, ABCB7, ABCE1, ABCF1, ABCF2, ACAA2, ACAD9, ACADM, ACADSB, ACAT1, ACIN1, ACLY, ACO2, ACOT13, ACOT7, ACOT9, ACP1, ACTB, ACTC1, ACTG1, ACTL6A, ACTN4, ACTR1A, ACTR2, ACTR3, ADAR, ADH5, ADRM1, ADSL, AFDN, AFG3L2, AGK, AGO1, AHCY, AHNAK, AHSA1, AIFM1, AIMP1, AIMP2, AK2, AKAP17A, AKAP8L, AKR1B1, ALB, ALDH18A1, ALDH1B1, ALDH2, ALDH5A1, ALDH7A1, ALDH9A1, ALDOA, ALYREF, ANKRD26, ANP32A, ANP32E, ANXA1, ANXA11, ANXA2, ANXA4, ANXA5, ANXA6, AP1M1, AP2A1, AP2A2, AP2B1, AP2M1, AP3B1, AP3D1, AP3M1, AP3S1, APEX1, APMAP, APOE, APRT, ARCN1, ARF1, ARF4, ARF5, ARF6, ARGLU1, ARHGDIA, ARID2, ARL2, ARL6IP4, ARL8A, ARL8B, ARPC1B, ARPC2, ARPC3, ARPC4, ARPC5, ASCC3, ASS1, ATAD3A, ATAD3B, ATIC, ATP13A1, ATP1A1, ATP2A2, ATP5F1A, ATP5F1B, ATP5F1C, ATP5F1E, ATP5ME, ATP5MF, ATP5MG, ATP5PB, ATP5PD, ATP5PO, ATP6V0C, ATP6V1A, ATP6V1E1, ATP6V1G1, ATP6V1H, ATXN10, AURKAIP1, BAG2, BASP1, BAZ1B, BBX, BCAP31, BCAS2, BCKDHB, BCLAF1, BDH2, BLM, BLVRA, BOLA2, BPTF, BRD3, BRD4, BRD7, BRD9, BRIX1, BSG, BTF3L4, BUB3, BUD13, BUD31, C11orf98, C19orf53, C1QA, C1QB, C1QBP, C1R, C1orf35, C3, C8orf33, CACTIN, CACYBP, CAD, CALD1, CALR, CALU, CAMK2D, CAND1, CANX, CAP1, CAPN1, CAPRIN1, CAPZA1, CAPZA2, CAPZB, CARM1, CBLN1, CBR1, CBR4, CBX3, CCAR1, CCAR2, CCDC124, CCDC47, CCDC71, CCDC71L, CCT2, CCT3, CCT4, CCT5, CCT6A, CCT7, CCT8, CDC42, CDC5L, CDK12, CDK2, CDK4, CDK5, CEBPZ, CENPV, CFL1, CFL2, CGGBP1, CHCHD3, CHD4, CHD9, CHID1, CHLSN, CHMP1A, CHMP2A, CHMP2B, CHMP3, CHMP4B, CHTOP, CIRBP, CKAP2, CKAP4, CKAP5, CKB, CKMT1A, CLIC1, CLIC4, CLK1, CLPP, CLPX, CLTA, CLTC, CMAS, CMPK1, CMTR1, CNBP, CNDP2, CNP, COA3, COIL, COLGALT1, COMTD1, COPA, COPB1, COPB2, COPE, COPG1, COPG2, COPZ1, COQ8A, CORO1A, CORO1C, COX4I1, COX5A, COX5B, COX6B1, COX6C, COXFA4, CPNE1, CPSF1, CPSF6, CPSF7, CPT1A, CPVL, CS, CSDE1, CSE1L, CSK, CSNK1A1, CSNK1E, CSNK2A1, CSNK2B, CSRP1, CSRP2, CSTB, CSTF2, CSTF3, CTBP1, CTBP2, CTCF, CTPS1, CTTN, CUL4B, CWC15, CYB5B, CYB5R3, CYCS, CYFIP1, DARS1, DARS2, DAZAP1, DBN1, DBT, DCAF7, DCAKD, DCK, DCTN1, DCTN2, DCUN1D5, DCXR, DDB1, DDOST, DDX1, DDX17, DDX18, DDX19A, DDX21, DDX23, DDX24, DDX27, DDX39A, DDX39B, DDX3X, DDX41, DDX42, DDX46, DDX5, DDX50, DDX54, DDX6, DECR1, DEK, DENR, DFFA, DHCR7, DHFR, DHRS2, DHRS7B, DHX15, DHX16, DHX29, DHX30, DHX37, DHX8, DHX9, DIP2B, DIS3, DKC1, DLAT, DLD, DNAJA1, DNAJA2, DNAJA3, DNAJB1, DNAJB11, DNAJB6, DNAJC19, DNAJC2, DNM1L, DNM2, DNMT1, DPM1, DPY30, DPYSL2, DRG1, DRG2, DSG1, DSP, DSTN, DTYMK, DUT, DYNC1H1, DYNLL1, EBNA1BP2, ECH1, ECI1, ECPAS, EDF1, EEF1A1, EEF1B2, EEF1D, EEF1G, EEF2, EEFSEC, EFTUD2, EHD4, EIF1, EIF1AX, EIF2AK2, EIF2B1, EIF2B4, EIF2S1, EIF2S2, EIF2S3, EIF3A, EIF3B, EIF3D, EIF3F, EIF3G, EIF3I, EIF3L, EIF3M, EIF4A1, EIF4A3, EIF4G1, EIF4H, EIF5A, EIF5B, ELAC2, ELAVL1, ELOC, ELOF1, ELOVL1, EMD, EMG1, EML4, ENAH, ENO1, ENO3, ENSA, EPB41L2, EPB41L3, EPB41L5, EPPK1, EPRS1, ERH, ERLIN2, ERP29, ESD, ESYT1, ESYT2, ETF1, ETFA, ETFB, EWSR1, EXOSC1, EXOSC10, EXOSC3, EXOSC4, EXOSC6, EZR, F10, F11R, FADS1, FAF2, FAHD1, FAM111A, FAM133B, FAM162A, FARSA, FARSB, FASN, FAU, FBL, FDXR, FECH, FEN1, FGB, FGG, FHL1, FIP1L1, FIS1, FKBP2, FKBP3, FKBP4, FLG2, FLNA, FLNB, FLNC, FLOT1, FLOT2, FLYWCH2, FMR1, FN1, FN3K, FN3KRP, FRG1, FSCN1, FSD1, FTSJ3, FUBP1, FUBP3, FUS, FXR1, FXR2, G3BP1, G3BP2, G6PD, GAA, GALK1, GANAB, GAPDH, GAR1, GART, GCDH, GCLM, GCN1, GDI2, GFPT1, GLO1, GLUD1, GLYR1, GMDS, GMPS, GNAI2, GNAS, GNB1, GNB2, GNE, GNG5, GNL1, GNL2, GNL3, GOT2, GPATCH4, GPC4, GPI, GRB2, GSG1, GSN, GSPT1, GSR, GSTK1, GSTP1, GTF2I, GTF3C1, GTF3C3, GTF3C5, GTPBP1, GTPBP4, GYS1, H1-0, H1-10, H1-2, H1-3, H1-4, H1-6, H2BC12L, H2BC21, H3-7, H3C1, H3C15, H4C1, HACD3, HADH, HADHA, HADHB, HAGH, HARS1, HBA1, HBS1L, HCFC1, HDAC2, HDDC2, HDGF, HDGFL2, HDLBP, HEXIM1, HINT1, HK1, HMGA1, HMGA2, HMGB1, HMGB2, HMGB3, HMGN1, HMGN2, HMGN4, HMGXB4, HNRNPA0, HNRNPA1, HNRNPA2B1, HNRNPA3, HNRNPAB, HNRNPC, HNRNPD, HNRNPDL, HNRNPF, HNRNPH1, HNRNPH2, HNRNPK, HNRNPL, HNRNPM, HNRNPR, HNRNPU, HNRNPUL1, HNRNPUL2, HP1BP3, HPRT1, HSD17B10, HSD17B12, HSD17B4, HSD17B8, HSDL1, HSDL2, HSP90AA1, HSP90AB1, HSP90B1, HSPA4, HSPA4L, HSPA5, HSPA8, HSPA9, HSPB1, HSPD1, HSPE1, HSPH1, HUWE1, HYOU1, IARS1, IARS2, IDH1, IDH2, IDH3A, IDH3B, IDH3G, IGF2BP1, IGF2BP2, IGF2BP3, ILF2, ILF3, ILK, ILKAP, IMMT, IMPDH2, IPO5, IQGAP1, ITIH2, ITIH4, ITPA, ITPR1, ITPR2, ITPR3, JPT2, JUP, KARS1, KAT7, KCTD12, KCTD9, KEAP1, KGD4, KHDRBS1, KHSRP, KIF11, KIF18B, KIF2A, KIF5B, KIFC1, KLHDC4, KPNA1, KPNA2, KPNB1, KPRP, KRT1, KRT10, KRT14, KRT16, KRT17, KRT18, KRT19, KRT2, KRT5, KRT6B, KRT6C, KRT8, KRT9, LAP3, LARP1, LARS1, LAS1L, LASP1, LBR, LDHA, LDHB, LGALS1, LGALS7, LGMN, LIG3, LIN7C, LLPH, LMAN1, LMF2, LMNA, LMNB1, LMNB2, LONP1, LRPPRC, LRRC40, LRRC47, LRRC59, LSM12, LSM4, LTA4H, LTV1, LUC7L, LUC7L2, LUC7L3, LYAR, LYN, MACF1, MACROD1, MAGED2, MAGOHB, MAGT1, MAP1S, MAP2, MAP2K1, MAP2K2, MAP4, MAP4K4, MAPK1, MAPK3, MAPRE1, MARCKS, MAT2A, MATR3, MAZ, MBNL1, MCCC2, MCM2, MCM3, MCM4, MCM5, MCM6, MCM7, MCTS1, MDH1, MDH2, MDK, MED19, METAP1, MFN2, MGMT, MIF, MKI67, MMS19, MOGS, MORF4L1, MOV10, MPG, MPRIP, MRE11, MRPL12, MRPL14, MRPL15, MRPL16, MRPL19, MRPL27, MRPL36, MRPL39, MRPL45, MRPL46, MRPL48, MRPS11, MRPS12, MRPS15, MRPS2, MRPS21, MRPS22, MRPS33, MRPS5, MRTO4, MSH2, MSH6, MSN, MT-ATP6, MT-ATP8, MT-CO2, MT1X, MTA2, MTCH2, MTDH, MTHFD1, MTHFD1L, MTHFS, MYBBP1A, MYC, MYEF2, MYH10, MYH14, MYH9, MYL12A, MYL4, MYL6, MYL6B, MYL9, MYO1B, MYO1C, MYO1D, MYO5A, MYO5B, MYO6, NAA10, NAA15, NACA, NAMPT, NAP1L1, NARS1, NASP, NAT10, NCLN, NDUFA10, NDUFA13, NDUFA9, NDUFS1, NDUFS5, NDUFV1, NELFE, NGDN, NHP2, NIFK, NIPSNAP1, NIPSNAP2, NKAP, NKAPD1, NKRF, NKTR, NME1, NME4, NMT1, NNT, NOC2L, NOC3L, NOL10, NOL6, NOLC1, NOM1, NONO, NOP10, NOP16, NOP2, NOP56, NOP58, NOSIP, NPEPPS, NPM1, NSA2, NSD2, NSDHL, NSF, NSUN2, NTPCR, NUCKS1, NUCLEOLIN, NUDC, NUDT11, NUDT21, NUMA1, NUP160, NUP205, NUP210, NUP214, NUP93, NUTF2, NXF1, OAT, OLA1, OLFML3, OTUB1, P4HB, PA2G4, PABPC1, PABPC4, PABPN1, PAFAH1B3, PAICS, PALLD, PARK7, PARP1, PATZ1, PBRM1, PCBP1, PCBP2, PCMT1, PCNA, PDAP1, PDCD11, PDCD5, PDCD6, PDCD6IP, PDHA1, PDHB, PDIA3, PDIA4, PDIA6, PDK3, PDLIM1, PDLIM5, PDS5A, PDS5B, PEBP1, PELO, PES1, PFAS, PFDN1, PFKL, PFKM, PFKP, PFN1, PGAM1, PGAM5, PGD, PGK1, PGLS, PGM3, PGRMC1, PGRMC2, PHB1, PHB2, PHF5A, PHF6, PHGDH, PHPT1, PHRF1, PI4KB, PIN1, PIN4, PITPNB, PKM, PLBD2, PLEC, PLG, PLIN3, PLS3, PMPCA, PMPCB, PNN, PNP, POC1A, POLD3, POLDIP2, POLDIP3, POLR1C, POLR1E, POLR1G, POLR2B, POLR2E, POLRMT, POP1, POTEJ, PPA1, PPAT, PPIA, PPIB, PPIF, PPIG, PPIL4, PPM1F, PPM1G, PPME1, PPP1CA, PPP1CB, PPP2CA, PPP2R1A, PPP2R2A, PPP5C, PRAF2, PRDX1, PRDX2, PRDX3, PRDX4, PRDX5, PRDX6, PRKACA, PRKCD, PRKCSH, PRKDC, PRMT1, PRP4K, PRPF19, PRPF31, PRPF38A, PRPF38B, PRPF4, PRPF40A, PRPF6, PRPF8, PRPS1, PRPSAP2, PRRC2A, PRRC2C, PSMA1, PSMA3, PSMA5, PSMA6, PSMA7, PSMB6, PSMC1, PSMC2, PSMC3, PSMC4, PSMC5, PSMC6, PSMD1, PSMD11, PSMD12, PSMD13, PSMD14, PSMD2, PSMD3, PSMD4, PSMD6, PSMD7, PSMD8, PSME3, PSPC1, PTBP1, PTGES3, PTMA, PTMS, PTPN11, PUF60, PURA, PYCR1, PYCR2, PYCR3, PYGL, PYM1, QDPR, QKI, QTRT2, RAB10, RAB11A, RAB13, RAB14, RAB18, RAB1A, RAB1B, RAB21, RAB2A, RAB34, RAB5A, RAB5B, RAB5C, RAB6A, RAB7A, RAB9A, RABEP2, RABL6, RAC1, RAC2, RAC3, RACK1, RAD21, RAD50, RAE1, RALY, RAN, RANBP1, RANBP2, RANGAP1, RAP1B, RARS1, RBBP4, RBBP6, RBBP7, RBM12, RBM14, RBM15, RBM15B, RBM22, RBM25, RBM26, RBM28, RBM3, RBM34, RBM39, RBMX, RBMX2, RCC1, RCC1L, RCC2, RCN1, RDX, RECQL, REXO4, RFC1, RFC2, RFC3, RHEB, RHOA, RHOC, RHOG, RHOT1, RIF1, RNASEH2B, RNF213, RNPS1, RO60, RP9, RPA1, RPL10, RPL10A, RPL11, RPL12, RPL13, RPL13A, RPL14, RPL15, RPL17, RPL18, RPL18A, RPL19, RPL21, RPL22, RPL23, RPL23A, RPL24, RPL26, RPL26L1, RPL27, RPL27A, RPL28, RPL29, RPL3, RPL30, RPL31, RPL32, RPL34, RPL35, RPL35A, RPL36, RPL36A, RPL36AL, RPL37, RPL37A, RPL38, RPL4, RPL5, RPL6, RPL7, RPL7A, RPL8, RPL9, RPLP0, RPLP1, RPLP2, RPN1, RPN2, RPRD1B, RPS10, RPS11, RPS12, RPS13, RPS14, RPS15, RPS15A, RPS16, RPS17, RPS18, RPS19, RPS19BP1, RPS2, RPS20, RPS21, RPS23, RPS24, RPS25, RPS26, RPS27, RPS27A, RPS27L, RPS28, RPS29, RPS3, RPS3A, RPS4X, RPS5, RPS6, RPS6KA3, RPS7, RPS8, RPS9, RPSA, RRAS2, RRBP1, RRM1, RRP1, RRP12, RRP1B, RRP8, RRS1, RSBN1, RSBN1L, RSL1D1, RSU1, RTCA, RTCB, RTRAF, RUVBL1, RUVBL2, S100A11, SAE1, SAFB, SAMHD1, SAMM50, SAP18, SAP30BP, SARNP, SART1, SBDS, SCAF1, SCAF4, SCAMP3, SCARB2, SCIN, SCP2, SDHA, SDHB, SEC22B, SEC23A, SEC24A, SEC24C, SEC31A, SEC61A1, SEC61B, SEC63, SEH1L, SEPTIN10, SEPTIN11, SEPTIN6, SEPTIN7, SEPTIN9, SERBP1, SERPINH1, SET, SETD1A, SF1, SF3A1, SF3A2, SF3A3, SF3B1, SF3B2, SF3B3, SF3B5, SFPQ, SFXN1, SGPL1, SH3BGRL2, SHMT1, SHMT2, SKIC2, SLC16A1, SLC25A1, SLC25A10, SLC25A11, SLC25A13, SLC25A15, SLC25A17, SLC25A22, SLC25A24, SLC25A3, SLC25A4, SLC25A5, SLC25A6, SLC35F6, SLFN11, SLIRP, SLIT2, SLK, SLTM, SMAP1, SMARCA2, SMARCA4, SMARCA5, SMARCB1, SMARCC1, SMARCC2, SMARCD2, SMARCE1, SMC1A, SMC2, SMC3, SMC4, SMCHD1, SND1, SNIP1, SNRNP200, SNRNP27, SNRNP40, SNRNP70, SNRPC, SNRPD1, SNRPD2, SNRPD3, SNRPE, SNU13, SNW1, SNX2, SNX3, SNX9, SOD1, SON, SORD, SPCS2, SPTAN1, SPTBN1, SPTLC1, SREK1IP1, SRI, SRM, SRP14, SRP68, SRP72, SRP9, SRPK1, SRPK2, SRPRA, SRPRB, SRRM1, SRRM2, SRRT, SRSF1, SRSF11, SRSF2, SRSF3, SRSF4, SRSF5, SRSF6, SRSF7, SRSF8, SRSF9, SSB, SSBP1, SSR4, ST13, STAU1, STEEP1, STIP1, STMN1, STOML2, STRAP, STT3A, SUB1, SUCLA2, SUCLG1, SUCLG2, SULT1A1, SUMO1, SUPT5H, SURF4, SURF6, SWAP70, SYK, SYNCRIP, TACO1, TAF15, TAF2, TAGLN2, TALDO1, TAOK1, TAOK2, TARDBP, TARS1, TARS2, TBC1D2B, TBCA, TBCB, TBL2, TCEA1, TCERG1, TCF25, TCOF1, TCP1, TECR, TEX10, TFAM, TGM2, THRAP3, THYN1, TIMCC, TIMM13, TIMM44, TIMM50, TIMM8A, TIPRL, TJP1, TK1, TKT, TLN1, TMA16, TMA7, TMED10, TMED9, TMEM109, TMEM263, TMEM33, TMEM97, TMOD1, TMOD2, TMOD3, TMPO, TMSB10, TMT1A, TNFAIP2, TNPO1, TNRC18, TONSL, TOP1, TOP2A, TOR1AIP1, TP53, TPD52L2, TPI1, TPM1, TPM4, TPP1, TPR, TPT1, TRA2B, TRAM1, TRAP1, TRIM21, TRIM25, TRIM28, TRIM33, TRIM56, TRIP6, TRMT10C, TRMT112, TSFM, TSLIG3B, TSPO, TSR1, TUBA1B, TUBA1C, TUBA8, TUBB, TUBB2A, TUBB2B, TUBB4B, TUBB6, TUBG1, TUBGCP2, TUFM, TXN, TXNDC5, TYMS, U2AF2, U2SURP, UBA1, UBA2, UBA52, UBAP2L, UBE2D3, UBE2I, UBE2K, UBE2M, UBE2N, UBE2V1, UBL5, UBTF, UBXN1, UCHL1, UFL1, UGDH, UHRF1, UPF1, UQCRB, UQCRC1, UQCRC2, UQCRH, UQCRQ, USP14, USP39, USP42, USP7, USP9X, UTP23, VAMP3, VAPA, VAPB, VARS1, VBP1, VCL, VCP, VDAC1, VDAC2, VDAC3, VIM, VPS29, VWA8, WARS1, WBP11, WDR1, WDR18, WDR46, WRNIP1, XPO1, XPO5, XPO7, XPOT, XRCC5, XRCC6, XRN2, YARS1, YARS2, YBX1, YBX3, YES1, YTHDF2, YWHAB, YWHAE, YWHAG, YWHAH, YWHAQ, YWHAZ, ZBTB4, ZC3H13, ZC3H15, ZCCHC10, ZCCHC17, ZFR, ZNF207, ZNF346, ZNF512, ZNF512B, ZNF593, ZNF638, ZNF70, ZNF706, ZNF768, ZRANB2, ZYX

Column: 44319_2025_674_MOESM7_ESM.xlsx-A_Full_SHP2_BioGrid_list-Official_Symbol_Interactor_A
Genes (231): ACLY, ACTB, ALDH1B1, ALK, ANKRD39, AR, ATP5F1A, AXL, BCAR1, BRD4, BTLA, CAV1, CBL, CBLB, CD244, CD274, CD33, CD84, CDC73, CEACAM1, CERS2, CHRAC1, CLEC12A, COASY, COPZ1, CORO1C, CRK, CRKL, CSF2RB, CXCR4, CYP1A1, DAPP1, DNAJB6, DNM2, E2F1, EFHD2, EFTUD2, EGFR, ELAVL1, ENO1, EPB41L2, EPHA1, EPHA2, EPHA4, EPHA5, EPHA7, EPOR, ERBB2, ERBB3, ERBB4, FASN, FBXW7, FCGR2A, FCGR2B, FCRL3, FGB, FGFR1, FGFR2, FGFR3, FGFR4, FLT1, FLT3, FRS2, FSD1, FYN, GAB1, GAB2, GAB3, GAREM2, GBF1, GGCT, GHR, GMNN, GPX4, GPX7, GRB2, GSK3B, GSTM3, GTF2E2, HDAC6, HDGF, HNRNPC, HNRNPDL, HNRNPH1, HSP90AB1, HSPA1A, HSPA8, HSPD1, IGF1R, IL4R, IL6ST, INPP5D, INSR, IQCB1, IRS1, IRS2, JAK1, JAK2, KBTBD4, KCNA3, KCTD10, KDR, KIR2DL4, KIT, KRT18, LAIR1, LDLR, LEPR, LGALS3, LGALS9, LMTK1, LRP1, LRRK1, LTK, LUM, LY9, MAP2K1, MAP3K5, MAPK14, MAPK3, MARCKS, MED21, MET, METTL14, MPIG6B, MPZL1, MRPL42, MTHFD1, MTPN, MTSS2, MUS81, NAA40, NEK1, NOSIP, NOX4, NTRK1, NTRK2, NTRK3, NXT2, OGA, OVCA2, OXCT1, PAPSS2, PDCD1, PDGFRA, PDGFRB, PDIA3, PECAM1, PIH1D1, PIK3CA, PIK3R1, PIK3R2, PILRA, PLCG1, PLCG2, PLEKHA4, PLOD1, PML, PPIF, PRKN, PRLR, PRNP, PRPF19, PTK2, PTK2B, PTK7, PTPN11, PVR, PXN, RAB11A, RAB1A, RAB25, RACK1, RET, RHOA, RHOF, RIGI, RIT1, RNF183, ROR2, ROS1, RPA1, RPA2, RPA3, RPIA, RPS28, RYK, SERBP1, SHC4, SIGLEC11, SIGLEC5, SIGLEC7, SIGLEC9, SIRPA, SIT1, SLAMF1, SLAMF6, SLX4, SNRNP27, SOCS1, SOCS3, SOS1, SRC, SSBP1, STAMBP, STAT1, STAT3, STAT5A, STAU1, STYK1, SYNCRIP, SYT6, TAMALIN, TCEAL1, TECR, TEK, THEMIS, TMEM220, TOPBP1, TPR, TRAF6, TREML1, TRIM25, TRIM67, UBE2H, VCAM1, VCP, VIRMA, WDHD1, WWTR1, ZRANB1

Column: 44319_2025_674_MOESM7_ESM.xlsx-A_Full_SHP2_BioGrid_list-Official_Symbol_Interactor_B
Genes (134): AHCYL1, AKT1, ALK, ANXA2, BEX1, BEX2, BLZF1, CACYBP, CALR, CAV1, CBL, CCT4, CCT5, CCT6B, CCT7, CCT8, CDC73, CDH5, CEACAM1, COASY, COP1, CPPED1, CSF2RB, CSF3R, CSTB, CTDSP1, CTNNB1, CTR9, DCAF7, DMRTC1, DNAJC9, DNM2, EGFR, ERBB2, ERBB4, FASN, FBXW7, FCGR2B, FLT3, FRS2, GAB1, GAB2, GAB3, GARIN5A, GHR, GOLGA2, GRB2, GTF2A2, HOXA10, HSP90B1, HSPA5, HSPA9, HSPD1, IGF1R, ILF3, ILK, INPP5D, INSR, IRS1, JAK1, JAK2, KIT, LEO1, LEPR, LNX1, LRP1, LRPPRC, MAP3K5, MAPT, MTPN, NEB, NEDD9, NOX4, NSUN5, ORMDL3, PAF1, PDGFRA, PDGFRB, PECAM1, PIK3CA, PIK3CG, PIK3R1, PLCG2, PLEKHA4, PML, PNCK, POU2AF1, PPA1, PRPF19, PSMA4, PSMA6, PSMB1, PSMB4, PSMC3, PSMC6, PSMD12, PSME1, PTK2, PTK2B, PTPN11, PTPN6, RANGRF, RNF183, RNF20, RPIA, RRBP1, RTF1, SELE, SERF2, SERPINF1, SF3B2, SH3KBP1, SHC1, SIRPA, SKIC8, SLC38A1, SLN, SOCS3, SOS1, SRSF10, STAT1, STAT3, STAT5A, STAT5B, STIP1, STXBP2, TLK1, TRIM32, TRIM33, TRMT2B, TSC2, TXNIP, TYK2, USP47

Column: 44319_2025_674_MOESM7_ESM.xlsx-C_TurboID_hits_in_BioGrid-without_EGF
Genes (49): ACLY, ACTB, ALDH1B1, ATP5F1A, CALR, CAV1, CCT7, CDC73, CERS2, CRKL, CTR9, DCAF7, ELAVL1, ERBB2, FASN, GAB1, GAB2, GBF1, GOLGA2, GRB2, GSTM3, HSP90B1, HSPD1, INSR, LEO1, LGALS3, LRP1, LRPPRC, MAP2K1, MPZL1, MTHFD1, NSUN5, PAF1, PIK3R2, PPIF, PSMB1, PTK7, RAB18, RPIA, SHC1, SRC, SSBP1, STXBP2, TECR, TRIM32, TRIM33, TRMT2B, USP47, VIRMA
